Paper: PMC6819331
Source: Rummagene, which extracts columns of genes from supplementary tables. Genes are given as human symbols even where the study used another organism, and not in the table's order.

Column: 12960_2019_Article_421.nxml--Variables
Caption: reform. We found that, after the reforms, 40.9% thought their health had improved (Table **13**)  Changes in the status of healthcare workers in Beijing public hospitalsHCSHSPSMJSTIPJPQH
Genes (5): CS, CTSC, FUT1, MAP3K14, OCA2
